Paper: PMC4482623 (part 5 of 41)
Source: Rummagene, which extracts columns of genes from supplementary tables. Genes are given as human symbols even where the study used another organism, and not in the table's order.

Column: pone.0130743.s008.xls-Top_15-The_true_essential_proteins_in_the_top_15_of_proteins_ranked_by_LSED-XC_methods_and_XC_methods_in_Mus_musculus
Genes (974): ABL1 ABRAXAS2 ACTB ACTL6A ACTN4 ACTR1A ACVR1 ADD1 AEBP2 AFDN AGAP2 AGO2 AHCTF1 AHI1 AIFM1 AKAP8 AKT1 ALX4 ALYREF ANAPC1 ANAPC10 ANAPC13 ANAPC2 ANAPC4 ANAPC5 ANAPC7 ANP32B ANP32E APC APEX1 AQR AR ARID1A ARID1B ASCL1 ASCL3 ASH2L ATF2 ATF3 ATF4 ATF7IP ATM ATRX ATXN3 AURKA AURKB AXIN1 AXIN2 BACH1 BAG1 BAP1 BARX2 BAX BCL10 BCL2 BCL6 BCLAF1 BCOR BIN1 BIRC3 BMAL1 BMI1 BPTF BRCA1 BRCA2 BRD7 BRD8 BTBD10 BTRC BUB1 BUB1B C1QBP CACYBP CARM1 CASP3 CASP9 CAVIN1 CBLB CBX1 CBX2 CBX4 CBX5 CBX7 CBX8 CCAR1 CCNA1 CCNA2 CCNB1 CCND1 CCND2 CCND3 CCNE1 CCNG1 CCT2 CCT4 CCT5 CD40 CDC16 CDC23 CDC27 CDC40 CDC5L CDC7 CDCA5 CDCA8 CDH2 CDK4 CDK6 CDK9 CDKN1A CDKN1B CDX1 CDX2 CEBPA CEBPB CEP152 CEP43 CERS2 CFL1 CFTR CHCHD3 CHD4 CHD5 CHEK2 CHUK CIITA CITED2 CITED4 CLOCK CLP1 CNOT3 COPS2 COPS3 COPS4 COPS5 COPS6 COPS8 CPNE1 CPSF6 CREB1 CREB3L4 CREBBP CRNKL1 CRY1 CRY2 CRYAB CSNK1A1 CSNK1E CSNK2A1 CSNK2A2 CTBP1 CTBP2 CTCF CTNNB1 CTR9 CUL3 CUL4B CUL5 DAP3 DAXX DBP DCTN1 DCTN2 DDB1 DDX1 DDX17 DDX20 DDX21 DDX41 DDX5 DGKZ DHX15 DHX9 DLG4 DLX1 DLX2 DLX5 DMAP1 DMRT2 DMRTC2 DNAJB6 DNM2 DNMT1 DNMT3A DNMT3B DNMT3L DPF2 DSN1 DTL DYNC1H1 DYNLL1 E2F1 E2F2 E2F4 E2F6 EDC4 EED EEF1A1 EEF1A2 EEF1D EFTUD2 EGFR EGR1 EGR2 EHMT1 EHMT2 EIF2S1 EIF3A EIF3G EIF3L EIF4ENIF1 EIF5A ELAVL1 ELOB ELOC EMD EMX1 EMX2 EP300 EP400 EPAS1 EPC1 EPS15L1 ERBB2 ERCC3 ERCC8 ERG ESR1 ESRRA ESRRB ESRRG ETS2 ETV6 EWSR1 EYA1 EYA3 EZH1 EZH2 FANCD2 FAS FBXO32 FBXW7 FEM1B FHL2 FIZ1 FLNA FLT1 FMN1 FOS FOXH1 FOXO1 FOXO3 FOXP1 FOXP3 FUS FYN FZR1 GADD45A GADD45B GATA1 GATA3 GATA4 GATA5 GATA6 GATAD2A GATAD2B GFI1B GLI1 GLI2 GLI3 GMEB1 GMEB2 GMNN GNAI2 GNB1 GNL3 GPBP1 GPS1 GRAP2 GRIN1 GRIN2B GSC GSK3B GTF2A1 GTF2A1L GTF2B GTF2E1 GTF2E2 GTF3C1 GTF3C6 GTPBP4 H1-1 H1-2 H1-4 H1-5 H2AC20 H2AC21 H2AC25 H2AX H2BC21 H3-3A HADHA HAND1 HAND2 HAUS1 HCFC1 HDAC1 HDAC10 HDAC2 HDAC3 HDAC5 HDAC6 HDAC7 HDAC9 HELLS HES1 HES6 HESX1 HHEX HIF1A HIPK2 HIRA HMGA2 HNF1A HNF1B HNF4A HNF4G HNRNPA0 HNRNPA1 HNRNPA2B1 HNRNPAB HNRNPC HNRNPD HNRNPF HNRNPH1 HNRNPH2 HNRNPK HNRNPM HNRNPU HOMER2 HOXA1 HOXA10 HOXA11 HOXA13 HOXA2 HOXA6 HOXA9 HOXB13 HOXB8 HOXC12 HOXC4 HOXD10 HOXD12 HOXD13 HP1BP3 HSPA1B HSPA2 HSPA4 HSPA5 HSPA8 HSPA9 HSPB1 HTT HUWE1 ID1 ID2 ID3 IFRD1 IGHMBP2 IK IKBKB IKBKG IKZF1 ILF3 INCENP INVS IQCB1 IQGAP1 IRAK1 IRF1 IRF4 IRF7 IRF8 IRF9 IRS1 ISL2 ITCH ITPR1 ITSN1 IVNS1ABP JADE1 JAK1 JAK2 JARID2 JDP2 JUN JUNB KAT2A KAT2B KAT5 KAT8 KDM2B KEAP1 KIF4A KIT KLF10 KLF4 KMT2A KNL1 KPNA1 KPNA3 KPNA4 KPNA6 KPNB1 KRT8 L3MBTL2 LBR LCK LDB1 LDB2 LEF1 LEO1 LGALS3 LHX2 LHX9 LIN54 LMNA LMNB1 LMO2 LMX1A LMX1B LPXN LUC7L LUC7L2 LUC7L3 LYN MAD1L1 MAD2L1 MAD2L2 MAFB MAFG MAFK MAML1 MAP2K1 MAP2K4 MAP2K7 MAP3K2 MAP3K7 MAPK1 MAPK14 MAPK3 MAPK8 MAPK9 MAPKAPK2 MAPT MARCKS MARK2 MATR3 MAX MBD2 MBD3 MCL1 MCM10 MCM2 MCM5 MCM6 MDC1 MDM2 MDM4 MECP2 MED1 MED16 MED17 MED21 MEF2C MEIS1 MEIS2 MEN1 MEOX2 MGA MIS12 MITF MIXL1 MKI67 MKS1 MLLT10 MLLT3 MMS19 MORC3 MORF4L1 MRE11 MSH6 MSX1 MSX2 MTA1 MTA2 MTDH MTF2 MXI1 MYB MYBBP1A MYBL2 MYC MYCN MYOCD MYOD1 MYOG NACA NACC1 NANOG NAP1L2 NBN NBR1 NCK1 NCOA1 NCOA2 NCOA3 NCOA6 NCOR1 NCOR2 NDC80 NDN NDUFA13 NEK9 NEUROD1 NEUROG2 NFATC1 NFATC2IP NFE2 NFE2L2 NFKB1 NFKB2 NFKBIA NFKBIZ NFYA NGFR NGLY1 NIFK NKX2-1 NKX2-2 NKX2-5 NKX3-2 NONO NOP2 NOTCH1 NPHP1 NPHP4 NPLOC4 NPM1 NR0B1 NR0B2 NR1H3 NR1H4 NR1I2 NR1I3 NR3C1 NR3C2 NR4A1 NR5A1 NR5A2 NR6A1 NRIP1 NSD1 NSD2 NSL1 NSUN2 NUB1 NUCLEOLIN NUF2 NUMA1 NUP107 NUP188 NUP214 NUP62 NUP88 NUP93 NUP98 NXF1 NXF2 NXT1 OAS3 OASL OGT OLIG1 OLIG2 OTX2 PABPC1 PABPC4 PARD6A PARK7 PARP1 PAWR PAX3 PAX6 PBRM1 PBX1 PBX2 PBX3 PBX4 PCBD1 PCBP1 PCGF1 PCGF2 PCGF6 PCNA PDS5A PDS5B PDX1 PER1 PER3 PFN1 PHB2 PHC1 PHC2 PHF2 PHF20 PIAS1 PIAS2 PIAS3 PIAS4 PIN1 PITX1 PITX2 PKM PKNOX1 PKNOX2 PLAGL2 PLCB1 PLEKHO1 PLK1 PLK4 PLRG1 PML POGZ POLH POLK POLR1A POLR1B POLR1E POLR2A POLR2B POLR2I POU2F1 POU4F2 POU5F1 POU6F1 PPARA PPARD PPARG PPARGC1A PPARGC1B PPIE PPP1CA PPP1CB PPP1CC PPP1R10 PPP2CA PPP2CB PPP2R5A PPP5C PRDM16 PRDX1 PRKAA1 PRKACB PRKCZ PRKDC PRMT1 PRMT5 PROP1 PRPF19 PRPF8 PSMA2 PSMC1 PSMC3 PSMC4 PSMC5 PSMD10 PSME3 PTEN PTGES3 PTK2 PTPN11 PURA PYGO1 RAC2 RACK1 RAD18 RAD21 RAD23B RAD50 RAE1 RAF1 RAG1 RAI14 RAN RANBP2 RANGAP1 RARA RARG RARS1 RASSF1 RAVER1 RB1 RBBP4 RBBP7 RBL1 RBL2 RBM39 RBMX RCOR2 RECQL4 REL RELA REST REV1 RFXANK RHEB RIF1 RING1 RMI1 RNF11 RNF111 RNF14 RNF2 RORB RPA1 RPA2 RPL10 RPL23 RPL3 RPL4 RPL5 RPL6 RPLP0 RPS14 RPS24 RPS25 RPS27 RPS3 RPS3A RPS6KA3 RPS6KB1 RPS9 RRN3 RRP12 RRP1B RSL1D1 RSRC1 RUNX1 RUNX1T1 RUNX2 RUVBL1 RUVBL2 RXRA RXRG RYBP SAE1 SALL1 SALL4 SAP130 SAP30 SATB2 SCAND1 SCMH1 SEC13 SENP2 SERBP1 SERTAD1 SERTAD2 SET SETDB1 SF1 SF3A1 SF3B1 SF3B2 SFN SFPQ SGF29 SGO2 SH3KBP1 SHOC2 SHPRH SIAH1 SIAH2 SIN3A SIN3B SIRT1 SIX1 SIX6 SKIC8 SKIL SKP2 SMAD1 SMAD2 SMAD3 SMAD4 SMAD5 SMAD6 SMAD7 SMAD9 SMARCA2 SMARCA4 SMARCB1 SMARCC1 SMARCC2 SMARCD1 SMARCD3 SMARCE1 SMC1A SMC3 SMC6 SMN1 SMURF1 SMYD1 SNAI1 SND1 SNRPB SNRPD1 SNRPD2 SNRPD3 SNW1 SOCS1 SOCS7 SOD1 SOX10 SOX15 SOX2 SOX6 SOX8 SOX9 SP1 SP2 SP3 SP7 SPC24 SPC25 SPI1 SQSTM1 SREBF1 SRF SRP68 SRP72 SRRM1 SRY SSB SSBP2 SSBP3 SSRP1 STAG2 STAT1 STAT3 STAT5A STAT5B STK38 STUB1 SUDS3 SUFU SUMO1 SUMO2 SUMO3 SUPT5H SUPT6H SUZ12 SYN1 SYNCRIP TAF15 TAF1B TAL1 TARDBP TBL1XR1 TBP TBX1 TBX21 TCERG1 TCF12 TCF21 TCF3 TCF4 TCF7L1 TCF7L2 TCP1 TET1 TET2 TFDP1 TFDP2 TGFBR1 TGIF1 THRA THRAP3 THRB TIMELESS TIPIN TLE1 TLE4 TLE5 TLR4 TLX1 TLX3 TMF1 TMPO TNFAIP3 TNFRSF1A TOP2A TOP3A TOX3 TP53 TPR TPX2 TRAF2 TRAF6 TRIM24 TRIM25 TRIM27 TRIM28 TRIM33 TRIM35 TRIM63 TRIM69 TRPS1 TRRAP TSC22D3 TSG101 TUBA1A TUBB TUBGCP2 UBA2 UBC UBE2C UBE2I UBE2N UBE3A UBE4B UBP1 UBQLN1 UBTF UFD1 UHRF1 UIMC1 USF1 USP2 USP7 USP8 VAX2 VCP VDR VEZF1 VHL WAPL WDR18 WDR5 WIZ WWP2 WWTR1 XAB2 XIAP XPO1 XPO4 XRCC5 YAP1 YBX1 YBX2 YWHAB YY1 ZBTB11 ZBTB16 ZBTB3 ZBTB33 ZC3HAV1 ZFP42 ZFPM1 ZMYM2 ZNF219 ZNF292 ZWINT

Column: pone.0130743.s008.xls-Top_15-Unnamed_1
Genes (974): ABL1 ACTB ACTL6A ACTN4 ADD1 AEBP2 AFDN AGO2 AHCTF1 AIFM1 AKAP8 AKT1 ALX4 ALYREF ANAPC1 ANAPC10 ANAPC13 ANAPC2 ANAPC4 ANAPC5 ANAPC7 ANP32B ANP32E APC APEX1 AQR AR ARID1A ARID1B ASCL1 ASCL3 ASH2L ATF2 ATF3 ATF4 ATF7IP ATM ATRX ATXN3 AURKA AURKB AXIN1 AXIN2 BACH1 BAG1 BAP1 BARX2 BAX BCL10 BCL2 BCL6 BCLAF1 BCOR BEX1 BIN1 BIRC3 BMAL1 BMI1 BPTF BRCA1 BRCA2 BRD8 BTBD10 BTRC BUB1 BUB1B C1QBP CARM1 CASP3 CASP9 CAVIN1 CBL CBLB CBX1 CBX2 CBX4 CBX5 CBX7 CBX8 CCAR1 CCNA1 CCNA2 CCNB1 CCND1 CCND2 CCND3 CCNE1 CCNG1 CCT2 CCT4 CCT5 CD2AP CDC16 CDC23 CDC27 CDC40 CDC5L CDCA5 CDCA8 CDK4 CDK6 CDK9 CDKN1A CDKN1B CDX1 CDX2 CEBPA CEBPB CEP152 CEP290 CERS2 CFL1 CHCHD3 CHD4 CHD5 CHRAC1 CHUK CIITA CITED2 CITED4 CLOCK CNOT3 COPS2 COPS3 COPS4 COPS5 COPS6 COPS8 CPNE1 CPSF6 CREB1 CREB3L4 CREBBP CRNKL1 CRX CRY1 CRY2 CSNK1A1 CSNK1E CSNK2A1 CSNK2A2 CTBP1 CTBP2 CTCF CTNNB1 CTNND1 CTR9 CUL3 CUL4B CUL5 DAP3 DAXX DBP DDB1 DDX1 DDX17 DDX20 DDX21 DDX41 DDX5 DGKZ DHX15 DHX9 DLG1 DLX1 DLX2 DLX5 DMAP1 DMRT2 DMRTC2 DNAJB6 DNM2 DNMT1 DNMT3A DNMT3B DNMT3L DPF2 DRG1 DSN1 DTL DVL2 DYNLL1 E2F1 E2F2 E2F4 E2F6 EAF2 EBF4 EDC4 EED EEF1A1 EEF1A2 EEF1D EFTUD2 EGFR EGR1 EGR2 EHMT1 EHMT2 EIF2S1 EIF3A EIF3G EIF3L EIF4ENIF1 EIF5A ELAVL1 ELOB ELOC EMD EMX1 EP300 EP400 EPAS1 EPC1 EPS15L1 ERBB2 ERCC3 ERCC8 ERG ESR1 ESRRA ESRRB ESRRG ETS2 ETV6 EWSR1 EYA1 EYA3 EZH1 EZH2 FANCA FANCD2 FANCG FAS FBXO32 FBXW7 FEM1B FGF2 FGFR2 FHL2 FIZ1 FLNA FLT1 FOS FOXH1 FOXO3 FOXP1 FOXP3 FUS FYN FZR1 GADD45A GADD45B GATA1 GATA3 GATA4 GATA5 GATA6 GATAD2A GATAD2B GFI1B GINS1 GINS4 GLI1 GLI2 GLI3 GMEB1 GMEB2 GMNN GNAI2 GNAQ GNL3 GPBP1 GPS1 GRAP2 GRB2 GSC GSK3B GTF2A1 GTF2A1L GTF2B GTF2E1 GTF2E2 GTF3C1 GTPBP4 H1-1 H1-2 H1-4 H1-5 H2AC20 H2AC21 H2AC25 H2AX H2BC21 H3-3A HADHA HAND1 HAND2 HAUS2 HAUS7 HCFC1 HDAC1 HDAC10 HDAC2 HDAC3 HDAC5 HDAC6 HDAC7 HDAC9 HELLS HELT HES1 HES6 HHEX HIF1A HIPK2 HIRA HMGA2 HNF1A HNF1B HNF4A HNF4G HNRNPA0 HNRNPA1 HNRNPA2B1 HNRNPAB HNRNPC HNRNPD HNRNPF HNRNPH1 HNRNPH2 HNRNPK HNRNPL HNRNPM HNRNPU HOXA1 HOXA10 HOXA11 HOXA13 HOXA2 HOXA6 HOXA9 HOXB13 HOXB8 HOXC12 HOXC4 HOXD10 HOXD12 HOXD13 HP1BP3 HSPA1B HSPA2 HSPA4 HSPA5 HSPA8 HSPA9 HSPB1 HTT HUWE1 ID1 ID2 ID3 IFRD1 IGHMBP2 IK IKBKB IKBKG IKZF1 ILF2 ILF3 INCENP INSR INVS IQGAP1 IRAK1 IRF1 IRF7 IRF8 IRF9 IRS1 ISL2 ITCH ITPR1 IVNS1ABP JADE1 JAK1 JAK2 JARID2 JDP2 JUN KAT2A KAT2B KAT5 KAT8 KDM2B KEAP1 KHDRBS1 KIF23 KIF4A KIT KLF10 KLF4 KMT2A KNL1 KPNA1 KPNA3 KPNA4 KPNA6 KPNB1 KRT8 L3MBTL2 LAS1L LBR LDB1 LDB2 LEF1 LEO1 LGALS3 LHX2 LHX9 LIG3 LMNA LMNB1 LMO2 LMX1A LMX1B LPXN LRP1 LUC7L LUC7L2 LUC7L3 LYN MAD1L1 MAD2L1 MAD2L2 MAFB MAFG MAFK MAML1 MAP2K1 MAP2K4 MAP2K7 MAP3K2 MAP3K7 MAPK1 MAPK14 MAPK3 MAPK8 MAPK9 MAPKAPK2 MAPT MARK2 MATR3 MAX MBD2 MBD3 MBP MCL1 MCM10 MCM2 MCM5 MCM6 MDM2 MDM4 MECP2 MED1 MED16 MED17 MEF2C MEIG1 MEIS1 MEIS2 MEN1 MGA MIS12 MITF MIXL1 MKI67 MLLT10 MLLT3 MMS19 MORC3 MORF4L1 MRE11 MSH2 MSH6 MSX1 MTA1 MTA2 MTDH MTF2 MXI1 MYB MYBBP1A MYC MYCN MYH9 MYOCD MYOD1 MYOG NACA NACC1 NANOG NBN NCK1 NCOA1 NCOA2 NCOA3 NCOA6 NCOR1 NCOR2 NDC80 NDN NDUFA13 NEDD4 NEK9 NEUROD1 NEUROG2 NFATC1 NFATC2IP NFE2 NFE2L2 NFKB1 NFKB2 NFKBIA NFYA NGFR NGLY1 NIFK NKX2-1 NKX2-5 NKX3-2 NONO NOP14 NOP2 NOTCH1 NPLOC4 NPM1 NR0B1 NR0B2 NR1D1 NR1D2 NR1H3 NR1H4 NR1I2 NR1I3 NR3C1 NR3C2 NR4A1 NR5A1 NR5A2 NR6A1 NRIP1 NSD1 NSD2 NSL1 NSUN2 NUB1 NUCLEOLIN NUF2 NUMA1 NUMB NUP107 NUP188 NUP214 NUP62 NUP88 NUP93 NUP98 NXF1 OAS3 OASL OGT OLIG1 OLIG2 OMP OTX2 PABPC1 PABPC4 PAK1 PARD6A PARK7 PARP1 PAWR PAX3 PAX6 PBRM1 PBX1 PBX2 PBX3 PBX4 PCBD1 PCBP1 PCGF1 PCGF2 PCGF6 PCNA PDS5A PDS5B PER1 PER3 PFN1 PHB2 PHC1 PHC2 PHF2 PHF20 PIAS1 PIAS2 PIAS3 PIAS4 PID1 PIK3R1 PIN1 PITX1 PITX2 PKM PKNOX1 PKNOX2 PLAGL2 PLCB1 PLCB3 PLCG1 PLK1 PLK4 PLRG1 PML POGZ POLE3 POLH POLK POLR1A POLR1B POLR1E POLR2A POLR2B POLR2I POU2F1 POU4F2 POU5F1 PPARA PPARD PPARG PPARGC1A PPARGC1B PPIE PPP1CA PPP1CB PPP1CC PPP1R10 PPP2CA PPP2CB PPP2R5A PPP5C PRDM16 PRDX1 PRKAA1 PRKACA PRKACB PRKCD PRKCZ PRKDC PRMT1 PRMT5 PRNP PRPF19 PRPF8 PSMA2 PSMC1 PSMC3 PSMC4 PSMC5 PSMD10 PSME3 PTEN PTGES3 PTK2 PTK2B PTPN11 PURA PYGO1 RAC2 RACK1 RAD21 RAD23B RAD50 RAE1 RAF1 RAG1 RAI14 RAN RANBP2 RANGAP1 RARA RARS1 RASSF1 RAVER1 RB1 RBBP4 RBBP7 RBL1 RBL2 RBM14 RBM39 RBMX RCOR2 RECQL4 REL RELA REST REV1 RFC4 RFC5 RFXANK RGS7BP RIF1 RING1 RNF11 RNF111 RNF14 RNF2 RORB RPA1 RPA2 RPL10 RPL23 RPL3 RPL4 RPL5 RPL6 RPLP0 RPS14 RPS24 RPS25 RPS27 RPS3 RPS3A RPS6KA3 RPS6KB1 RPS9 RRN3 RRP12 RRP1B RSL1D1 RSRC1 RUNX1 RUNX2 RUVBL1 RUVBL2 RXRA RXRG RYBP SAE1 SALL1 SALL4 SAP130 SATB2 SCAND1 SCMH1 SEC13 SENP2 SERBP1 SERTAD1 SERTAD2 SET SETDB1 SF1 SF3A1 SF3B1 SF3B2 SFN SFPQ SGF29 SGO2 SHC1 SHH SHOC2 SHPRH SIAH2 SIN3A SIN3B SIRT1 SIX1 SIX6 SKIC8 SKIL SKP2 SMAD1 SMAD2 SMAD3 SMAD4 SMAD5 SMAD6 SMAD7 SMAD9 SMARCA2 SMARCA4 SMARCB1 SMARCC1 SMARCC2 SMARCD1 SMARCD3 SMARCE1 SMC1A SMC3 SMCHD1 SMN1 SMURF1 SMYD1 SNAI1 SNCA SND1 SNRPB SNRPD1 SNRPD2 SNRPD3 SNW1 SOCS1 SOD1 SORBS1 SOX10 SOX15 SOX2 SOX8 SOX9 SP1 SP2 SP3 SP7 SPAG16 SPAG5 SPC24 SPC25 SPI1 SQSTM1 SRC SREBF1 SRF SRP68 SRP72 SRRM1 SRY SSB SSBP2 SSBP3 SSRP1 STAG2 STAT1 STAT3 STAT5A STAT5B STK38 STUB1 SUDS3 SUFU SUMO1 SUMO2 SUMO3 SUPT16H SUPT5H SUPT6H SUZ12 SYN1 SYNCRIP TAF15 TAF1B TAL1 TARDBP TBL1XR1 TBP TBX21 TCEA1 TCERG1 TCF12 TCF21 TCF3 TCF4 TCF7L1 TCF7L2 TCP1 TET1 TET2 TFDP1 TFDP2 TGFB1 TGIF1 THRA THRAP3 THRB TIMELESS TIPIN TLE1 TLE4 TLE5 TLX1 TLX3 TMPO TNFAIP3 TNFRSF1A TOP2A TOX3 TP53 TPR TPX2 TRAF6 TRIM24 TRIM25 TRIM27 TRIM28 TRIM33 TRIM35 TRIM63 TRIM69 TRPS1 TRRAP TSC22D3 TSG101 TUBB TUBG1 TUBGCP2 TXN TXNIP UBA2 UBC UBE2C UBE2I UBE2N UBE3A UBE4B UBP1 UBQLN1 UBTF UFD1 UHRF1 UIMC1 USF1 USP2 USP7 USP8 VAX2 VCP VDR VEZF1 VHL WAPL WDR18 WDR33 WDR5 WIZ WWP2 WWTR1 XAB2 XIAP XPO1 XPO4 XRCC5 YAP1 YBX1 YBX2 YWHAB YWHAZ YY1 ZBTB11 ZBTB16 ZBTB33 ZC3H15 ZC3HAV1 ZCCHC8 ZFP42 ZFPM1 ZMYM2 ZNF219 ZNF292 ZWINT

Column: pone.0130743.s008.xls-Top_15-Unnamed_2
Genes (971): ABCF1 ABCG5 ABR ACIN1 ACLY ACTC1 ACTL6A ACTN1 ACTR1A ADCY3 ADD1 ADNP AEBP2 AFDN AGO2 AGPAT5 AHCTF1 AHI1 AJAP1 AKAP8 ALYREF ANLN ANP32B ANP32E ANXA1 ANXA2 ANXA5 ANXA7 AP2B1 APC APEX1 APP APRT AQR AR ARC ARID1A ARID1B ARID3B ARID5B ARL2 ASCC3 ASH2L ATAD2 ATF2 ATM ATXN2L ATXN3 AURKB AXIN1 B4GALT1 BAX BAZ1A BAZ1B BCLAF1 BCOR BMAL1 BMI1 BMP2K BNC2 BOP1 BPTF BRAF BRCA1 BRCA2 BRD7 BRD8 BRMS1 BUB3 CACYBP CAD CAMK2A CAND1 CAND2 CAPN2 CARM1 CBL CBLB CBR1 CBX1 CBX2 CBX4 CBX7 CBX8 CCAR1 CCNB1 CCND1 CCNE1 CCT4 CCT5 CCT7 CD40 CDC5L CDH1 CDH2 CDH23 CDH4 CDK6 CDKL5 CDX2 CEBPB CEBPZ CELSR1 CEP290 CFL1 CHD4 CHD5 CHD7 CHMP1A CHRM1 CLCNKB CLIC1 CLK3 CLTC CNGB1 CNTN3 COIL COPG1 COPS3 COPS8 COTL1 CPSF1 CPSF2 CPSF3 CPSF6 CREB1 CREBBP CRK CRNKL1 CRY1 CRYAB CSE1L CSF1R CSNK1A1 CSNK1E CSNK2A1 CSRP1 CSRP2 CTBP1 CTBP2 CTCF CTNNA1 CTNND1 CTTN CUL3 CUL4B CUL7 CXXC5 DAP3 DBN1 DCAF1 DDB1 DDX1 DDX17 DDX18 DDX19A DDX21 DDX24 DDX27 DDX39A DDX3X DDX41 DDX42 DDX47 DDX5 DDX50 DDX51 DDX52 DDX54 DDX56 DFFB DGKZ DHX15 DHX33 DHX36 DHX9 DIDO1 DIMT1 DIS3 DKC1 DKK1 DLG2 DLG3 DLG4 DLGAP1 DMAP1 DMRT2 DNM2 DNMT1 DNMT3A DNMT3B DNMT3L DOC2B DPF2 DPY30 DSP DUSP3 DVL2 E2F1 E2F6 EBNA1BP2 EED EEF1A1 EEF1A2 EEF1D EFTUD2 EHMT1 EHMT2 EIF2S1 EIF3A EIF3E EIF3G EIF3K EIF3L EIF4A3 EIF5A EIF6 ELAVL1 ELOC ELP1 EMD EMG1 EML3 ENPP1 ENPP2 ENY2 EP300 EP400 EPN1 EPS15L1 EPS8 ERBB2 ERCC3 ESRRB EWSR1 EXOC4 EXOSC10 EXOSC4 EZH1 EZH2 EZR FAF1 FANCD2 FBL FBXO11 FBXO32 FCF1 FEN1 FERMT2 FGD5 FIZ1 FLII FLNB FLNC FOLH1 FOS FOXP1 FOXP3 FOXP4 FRAS1 FRG1 FTO FTSJ3 FUS FXR1 FYN GAB2 GABBR2 GATA1 GATA3 GATA4 GATA6 GATAD2A GATAD2B GEMIN7 GET3 GFAP GLI1 GLI2 GNAI2 GNL3 GNL3L GOLPH3 GPR63 GPX4 GRB2 GRHL2 GRIN1 GRIN2A GRIN2B GRIN2C GRIN2D GRM1 GSC GSK3B GSN GSTP1 GTF2E1 GTF3C1 GTPBP4 H1-2 H1-4 H2AC20 H2AC25 H2BC14 H3-3A HADHA HCFC1 HCK HCLS1 HDAC1 HDAC2 HDAC3 HDLBP HELLS HELZ HERC2 HIP1 HIRA HNRNPA0 HNRNPA1 HNRNPA2B1 HNRNPAB HNRNPC HNRNPD HNRNPF HNRNPH2 HNRNPK HNRNPL HNRNPLL HNRNPM HNRNPU HNRNPUL2 HOMER2 HP1BP3 HSPA4 HSPA5 HSPB1 HSPH1 HTT HUWE1 HYOU1 IARS1 IGF2BP1 IGF2BP2 IK IKZF1 ILF2 ILF3 IMP3 IMP4 IMPA1 IMPDH2 INA INTS1 INTS3 INTS7 INTS8 INVS IPO4 IPO5 IPO7 IPO9 IQCB1 IQGAP1 ISG20L2 ITM2C ITSN1 JADE1 JAK2 JARID2 JMJD1C JUN JUP KAT5 KAT8 KCNA4 KCND2 KDM2B KHDRBS1 KIF18B KIF20B KIF4A KIT KLF4 KLF5 KLHL17 KMT2C KPNA1 KPNA3 KPNA4 KPNA6 KPNB1 KRR1 KRT1 KRT10 KRT13 KRT14 KRT15 KRT16 KRT17 KRT18 KRT2 KRT33B KRT5 KRT6A KRT6B KRT73 KRT76 KRT77 KRT78 KRT79 KRT9 L3MBTL2 LAS1L LBR LCK LEO1 LGALS1 LIG1 LIG3 LIN7C LMNB1 LPXN LRP1 LRPPRC LRRTM4 LUC7L LUC7L2 LUC7L3 MAD1L1 MAD2L1 MAGOH MAK16 MAN1A2 MAP2K1 MAP2K2 MAPK1 MAPK14 MAPK3 MAPKAPK2 MAPT MARK2 MATR3 MAX MBD2 MBD3 MBP MBTD1 MCM2 MCM3 MCM4 MCM5 MCM6 MECP2 MED15 MED16 MED19 MEN1 MGA MITF MKI67 MKS1 MLLT10 MORC3 MORF4L1 MRE11 MRTO4 MSH2 MSH3 MSH6 MTA2 MTF2 MTREX MVP MYBBP1A MYC MYCBP2 MYH10 MYH9 MYL12B MYO15A MYO1C MYOD1 MYRIP NACA NACC1 NANOG NAP1L1 NAT10 NBR1 NCAPD2 NCAPD3 NCOA3 NCOA5 NCOR1 NCOR2 NCSTN NDC1 NDEL1 NEFM NEK9 NFATC1 NFE2 NFKB2 NGLY1 NHP2 NIFK NIPBL NKRF NOC3L NOC4L NOL10 NOL11 NOL6 NOM1 NONO NOP10 NOP14 NOP2 NOP58 NOS1 NOTCH4 NOXA1 NPHP1 NPHP4 NPM1 NPM3 NR0B1 NRCAM NRIP1 NRM NSD1 NSD2 NSF NSUN2 NTRK2 NUB1 NUCLEOLIN NUMA1 NUMB NUP107 NUP133 NUP155 NUP160 NUP188 NUP214 NUP85 NUP88 NUP93 NUP98 NVL NXF1 NXN OAS3 OASL OGT OLA1 PABPC1 PABPC4 PAK2 PARK7 PARP1 PATJ PATZ1 PAX3 PAX6 PBRM1 PCBP1 PCBP2 PCDH15 PCGF1 PCGF2 PCGF5 PCGF6 PCM1 PCNA PDCD11 PDE4D PDLIM1 PDS5A PDS5B PEG3 PELP1 PER1 PES1 PEX1 PHC1 PHC2 PHF5A PICALM PIK3AP1 PIK3R1 PIN1 PIP4K2C PKM PLCB1 PLCB2 PLCG1 PLK1 PLRG1 PML PNN PNO1 POGZ POLD1 POLR2A POLR2B POLR2H POU5F1 PPHLN1 PPIE PPP1CA PPP1CB PPP1CC PPP1R10 PPP1R7 PPP1R9B PPP2CA PPP2CB PPP2R5C PRC1 PRKAA1 PRKACA PRKACB PRKAG1 PRKAR1B PRKAR2B PRKCA PRKCB PRKDC PRMT5 PRNP PRP4K PRPF19 PRPF6 PRPF8 PRUNE1 PSIP1 PSMA5 PSMC1 PSMC2 PSMC4 PSMG2 PSPC1 PTBP1 PTGES3 PTK2B PTPN14 PUF60 PWP2 PXN RAB3GAP1 RAC2 RACK1 RAD21 RAD23B RAD50 RAF1 RAI14 RALA RALGPS1 RAN RANBP2 RANGAP1 RAP1A RAPGEF2 RARA RARS1 RASGRP1 RB1 RBBP4 RBBP7 RBM14 RBM19 RBM28 RBM39 RBM5 RBM8A RCL1 RCOR2 REL RELA RELB REST RFC1 RFC4 RFC5 RGS9 RHEB RHOC RIF1 RING1 RNF10 RNF2 ROBO2 RPA1 RPGRIP1L RPL10 RPL10A RPL14 RPL18 RPL18A RPL19 RPL21 RPL22 RPL23A RPL24 RPL27A RPL3 RPL32 RPL35 RPL36A RPL37A RPL4 RPL5 RPL8 RPLP1 RPLP2 RPN2 RPS11 RPS17 RPS23 RPS24 RPS27 RPS3 RPS5 RPS6 RPS6KA1 RPS6KA4 RPSA RRP12 RRP15 RRP9 RRS1 RTKN2 RTN4 RUNX1 RUNX2 RUVBL1 RUVBL2 RXRA RYBP SAE1 SALL1 SALL3 SALL4 SAP130 SART1 SEC13 SEMA4F SENP3 SERBP1 SETDB1 SETX SF1 SF3A1 SF3A3 SF3B1 SF3B3 SFPQ SFRP1 SFRP2 SFRP5 SGO2 SH2B2 SH3BP4 SHANK1 SHANK2 SHC1 SHOC2 SIN3A SIN3B SIRT1 SLC25A10 SLC2A1 SLMAP SLTM SMAD1 SMAD2 SMAD3 SMAD4 SMARCA1 SMARCA2 SMARCA4 SMARCAD1 SMARCB1 SMARCC1 SMARCC2 SMARCD1 SMARCD3 SMARCE1 SMC1A SMC2 SMC3 SMC4 SMC5 SMCHD1 SMU1 SMURF1 SNCA SND1 SNRPD1 SNRPD3 SNRPF SNRPG SNW1 SNX6 SOCS1 SON SOS1 SOX2 SP1 SP3 SPI1 SQSTM1 SRC SRP68 SRRM1 SRRT SSB SSBP3 SSRP1 STAG1 STAG2 STAP2 STAT1 STAT3 STAT5A STK38 STK4 STON2 STUB1 STX6 SUDS3 SUMO1 SUMO2 SUPT16H SUPT5H SUPT6H SUZ12 SVIL SYMPK SYNCRIP SYTL3 TAF1 TAF9 TAL1 TARDBP TBL1X TBL1XR1 TBL3 TBP TCF3 TCP1 TENT2 TET1 TET2 TEX10 TFDP1 TFIP11 THOC5 THRAP3 TIE1 TIMM50 TJP2 TMPO TNFRSF11A TNPO1 TNPO3 TOP1 TOP2A TPR TPT1 TPX2 TRIM24 TRIM25 TRIM27 TRIM28 TRIM33 TRIM35 TRIM63 TRIP12 TRRAP TSEN15 TSR1 TTYH2 TUBA1A TUBA1B TUBA4A TUBB TUBB2A TUBB3 TUBB6 TUBG1 TUBGCP2 TXNL1 TYRO3 U2AF1 U2AF2 UBA2 UBC UBE2I UBE2N UBE2Z UBE3C UBE4B UBP1 UBQLN1 UBR4 UBTF UFD1 UHRF1 UMPS UNC45A UPF1 URB1 USP2 USP21 USP48 UTP18 UTP20 UTP6 VCP VEZF1 VIM VPS25 VPS45 WAPL WDR12 WDR18 WDR3 WDR33 WDR43 WDR5 WDR82 WIZ WNT1 WNT3A WTAP WWP2 XAB2 XPO1 XPO4 XPO5 XPO7 XPOT XRCC1 XRCC5 XRN2 YBX1 YBX2 YEATS4 YLPM1 YWHAB YWHAZ YY1 ZAP70 ZBTB11 ZBTB16 ZBTB2 ZBTB33 ZC3HAV1 ZCCHC8 ZFP42 ZFP91 ZFPM1 ZFR ZMYM2 ZNF219 ZW10

Column: pone.0130743.s008.xls-Top_15-Unnamed_3
Genes (973): ABCF1 ACIN1 ACLY ACTB ACTL6A ACTN1 ACTN4 ADD1 ADNP AEBP2 AFDN AGO2 AGPAT5 AHCTF1 AIMP1 AIMP2 AKAP8 AKT1 ALYREF ANAPC7 ANKRD17 ANLN ANP32B ANP32E ANXA5 ANXA7 APC APEX1 APLP2 APRT AQR AR ARID1A ARID1B ARID3B ARID5B ARL2 ASCC3 ASF1A ASH2L ATAD2 ATF2 ATM ATP6V0A1 ATR ATXN2L ATXN3 AURKB AXIN1 BAX BAZ1A BAZ1B BCL11B BCL2 BCLAF1 BCOR BMAL1 BMI1 BMP2K BNC2 BOP1 BPTF BRAF BRCA1 BRCA2 BRD3 BRD4 BRD7 BRD8 BRMS1 BRWD1 BUB3 BYSL CABIN1 CACYBP CAD CAMK2D CAND1 CAND2 CAPN2 CARM1 CASP8 CBL CBLB CBR1 CBX1 CBX2 CBX4 CBX5 CBX7 CBX8 CCAR1 CCNB1 CCNC CCND1 CCNE1 CCT2 CCT4 CCT5 CD2BP2 CDC5L CDCA5 CDK4 CDK6 CDKN1A CDKN1B CDX2 CEBPA CEBPB CEBPZ CEP290 CERS2 CFL1 CHCHD3 CHD1 CHD3 CHD4 CHD5 CHD7 CHD8 CHMP1A CLIC1 CLK3 CMAS COIL COPG1 COPS2 COPS3 COPS8 COTL1 CPSF1 CPSF2 CPSF3 CPSF6 CREB1 CREBBP CRNKL1 CRY1 CSE1L CSNK1A1 CSNK1E CSNK2A1 CSNK2A2 CSRP1 CSRP2 CTBP1 CTBP2 CTCF CTNNB1 CTNND1 CUL3 CUL4B CUL7 CXXC5 DAB2 DAP3 DCAF1 DDB1 DDX1 DDX17 DDX18 DDX19A DDX21 DDX24 DDX27 DDX39A DDX3X DDX4 DDX41 DDX42 DDX47 DDX5 DDX50 DDX51 DDX52 DDX54 DDX56 DFFB DGKZ DHX15 DHX33 DHX36 DHX9 DIDO1 DIMT1 DIS3 DKC1 DMAP1 DMRT2 DNAJA2 DNAJB11 DNM2 DNMT1 DNMT3A DNMT3B DNMT3L DNTTIP1 DNTTIP2 DPF2 DPY30 DUSP1 DUSP3 DYNLL1 E2F1 E2F6 EBNA1BP2 EED EEF1A1 EEF1A2 EEF1D EFTUD2 EGFR EHMT1 EHMT2 EIF2S1 EIF3A EIF3E EIF3G EIF3K EIF3L EIF4A3 EIF4EBP1 EIF5A EIF6 ELAVL1 ELOC ELP1 EMD EMG1 ENY2 EP300 EP400 EPC1 EPN1 EPS15L1 ERCC3 ESR1 ESRRA ESRRB ESRRG EWSR1 EXOSC10 EXOSC4 EXOSC6 EYA1 EZH1 EZH2 EZR FAF1 FANCD2 FBL FBXO11 FBXO32 FCF1 FEN1 FERMT2 FIZ1 FLII FLNA FOS FOXP1 FOXP3 FOXP4 FRG1 FTO FTSJ3 FUBP3 FUS FXR1 FYN GATA1 GATA3 GATA4 GATA6 GATAD2A GATAD2B GBP2 GEMIN7 GET3 GFI1B GLI1 GLI2 GNAI2 GNL3 GNL3L GOLPH3 GPX4 GRHL2 GSC GSK3B GSTP1 GTF2B GTF2E1 GTF2I GTF3C1 GTPBP4 H1-2 H1-4 H2AC20 H2AC25 H2AX H2BC14 H3-3A HADHA HCFC1 HDAC1 HDAC2 HDAC3 HDAC6 HDAC7 HDAC9 HDGF HDLBP HELLS HELZ HERC2 HIP1 HIRA HNRNPA0 HNRNPA1 HNRNPA2B1 HNRNPAB HNRNPC HNRNPD HNRNPF HNRNPH1 HNRNPH2 HNRNPK HNRNPL HNRNPLL HNRNPM HNRNPU HNRNPUL2 HP1BP3 HSPA1B HSPA2 HSPA4 HSPA5 HSPA8 HSPA9 HSPB1 HSPH1 HTT HUWE1 IARS1 IDH3G IGF2BP1 IGF2BP2 IGF2BP3 IK IKBKG IKZF1 ILF2 ILF3 IMP3 IMP4 IMPA1 IMPDH2 INO80 INTS1 INTS3 INTS4 INTS7 INTS8 INVS IPO4 IPO5 IPO7 IPO9 IQGAP1 IRAK1 IRS1 ISG20L2 ITCH ITPR1 JADE1 JAK2 JARID2 JDP2 JMJD1C JUN KAT5 KAT8 KDM2B KDM6A KEAP1 KIF18B KIF20B KIF2C KIF4A KIT KLF4 KLF5 KMT2B KMT2C KNTC1 KPNA1 KPNA3 KPNA4 KPNA6 KPNB1 KRR1 KRT18 KRT8 L3MBTL2 LAS1L LBR LEO1 LGALS1 LIG1 LIG3 LMNA LMNB1 LPXN LRPPRC LUC7L LUC7L2 LUC7L3 MAD1L1 MAD2L1 MAGOH MAK16 MAN1A2 MAP2K1 MAPK1 MAPKAPK2 MAPT MARK2 MATR3 MAX MBD2 MBD3 MBTD1 MCM10 MCM2 MCM3 MCM4 MCM5 MCM6 MCM7 MDC1 MDM2 MDN1 MECP2 MED14 MED15 MED16 MED17 MED19 MED23 MED24 MED4 MEN1 MGA MGST3 MITF MKI67 MLLT10 MMS19 MORC3 MORF4L1 MRE11 MRTO4 MSH2 MSH3 MSH6 MSX2 MTA1 MTA2 MTDH MTF2 MTREX MVP MYBBP1A MYC MYCBP2 MYH9 MYO1C MYO6 MYOD1 NACA NACC1 NANOG NAP1L1 NAT10 NCAPD2 NCAPD3 NCOA1 NCOA3 NCOA5 NCOR1 NCOR2 NDC1 NDN NDUFA13 NEDD4 NEK9 NF1 NFATC1 NFE2 NFE2L2 NFKB1 NFKB2 NFKBIA NFRKB NFYC NGLY1 NHP2 NIFK NIPBL NKRF NOC3L NOC4L NOL10 NOL11 NOL6 NOM1 NONO NOP10 NOP14 NOP2 NOP58 NOTCH1 NPM1 NPM3 NR0B1 NR3C1 NRIP1 NRM NSD1 NSD2 NSUN2 NUB1 NUCLEOLIN NUDC NUFIP2 NUMA1 NUMB NUP107 NUP133 NUP155 NUP160 NUP188 NUP214 NUP85 NUP88 NUP93 NUP98 NUSAP1 NVL NXF1 NXN OAS3 OASL OGT OLA1 OTX2 PABPC1 PABPC4 PAF1 PAK2 PARK7 PARP1 PATZ1 PAX3 PAX6 PBRM1 PCBP1 PCBP2 PCGF1 PCGF2 PCGF5 PCGF6 PCM1 PCNA PDCD11 PDLIM1 PDS5A PDS5B PEG3 PELP1 PER1 PES1 PEX1 PFN1 PHB2 PHC1 PHC2 PHF5A PICALM PIK3C2A PIN1 PIP4K2C PKM PKNOX1 PLCB1 PLK1 PLRG1 PML PNN PNO1 POGZ POLD1 POLR2A POLR2B POLR2H POU5F1 PPAN PPARG PPHLN1 PPIE PPIG PPP1CA PPP1CB PPP1CC PPP1R10 PPP1R7 PPP1R9B PPP2CA PPP2CB PPP2R5A PPP2R5C PRDX1 PRKAA1 PRKAG1 PRKDC PRMT1 PRMT5 PRP4K PRPF19 PRPF6 PRPF8 PRUNE1 PSIP1 PSMA2 PSMA5 PSMB6 PSMC1 PSMC2 PSMC4 PSME3 PSMG2 PSPC1 PTBP1 PTBP2 PTGES3 PTK2 PTK2B PTPN14 PUF60 PWP2 RAB3GAP1 RAC2 RACK1 RAD21 RAD23B RAD50 RAI14 RAN RANBP2 RANGAP1 RARA RARS1 RB1 RBBP4 RBBP7 RBM14 RBM17 RBM19 RBM28 RBM39 RBM5 RBM8A RBMXL2 RCC2 RCL1 RCOR2 REL RELA RELB REST REXO2 RFC1 RFC2 RFC4 RFC5 RHEB RHOC RIF1 RING1 RNF10 RNF111 RNF2 RPA1 RPA3 RPL10 RPL23 RPL23A RPL3 RPL4 RPL5 RPL6 RPL9 RPLP0 RPN2 RPS10 RPS14 RPS24 RPS25 RPS27 RPS3 RPS3A RPS6KA1 RPS6KA4 RPS7 RPS9 RPSA RRP12 RRP15 RRP1B RRP9 RRS1 RTN4 RUNX1 RUNX2 RUVBL1 RUVBL2 RXRA RYBP SAE1 SALL1 SALL3 SALL4 SAP130 SAP30BP SART1 SATB2 SCMH1 SEC13 SENP3 SERBP1 SET SETDB1 SETX SF1 SF3A1 SF3A2 SF3A3 SF3B1 SF3B3 SFPQ SGO2 SH3BP4 SHOC2 SIN3A SIN3B SIRT1 SIRT6 SIX1 SKIL SLC25A10 SLC25A22 SLC2A1 SLTM SMAD1 SMAD2 SMAD3 SMAD4 SMARCA1 SMARCA2 SMARCA4 SMARCAD1 SMARCB1 SMARCC1 SMARCC2 SMARCD1 SMARCD3 SMARCE1 SMC1A SMC2 SMC3 SMC4 SMC5 SMCHD1 SMU1 SMURF1 SMYD1 SNCA SND1 SNRPD1 SNRPD3 SNRPF SNRPG SNW1 SNX6 SOCS1 SOD1 SON SOX15 SOX2 SP1 SP3 SPI1 SQSTM1 SRC SRP68 SRP72 SRRM1 SRRT SSB SSBP3 SSRP1 STAG1 STAG2 STAT1 STAT3 STAT5A STK38 STK4 STON2 STRAP STUB1 SUDS3 SUMO1 SUMO2 SUPT16H SUPT5H SUPT6H SUZ12 SVIL SYMPK SYNCRIP TAF1 TAF15 TAF9 TAL1 TARDBP TBL1X TBL1XR1 TBL3 TBP TBX3 TCERG1 TCF3 TCF7L2 TCOF1 TCP1 TENT2 TET1 TET2 TEX10 TFDP1 TFIP11 THOC5 THRA THRAP3 TIMM50 TJP2 TLE1 TMPO TNFAIP3 TNPO1 TNPO3 TOP1 TOP2A TOP2B TOPBP1 TOX2 TOX4 TPR TPT1 TPX2 TRAF6 TRERF1 TRIM24 TRIM25 TRIM27 TRIM28 TRIM33 TRIM35 TRIM63 TRIP12 TRRAP TSEN15 TSR1 TTF2 TTN TUBB TUBG1 TUBGCP2 TUT4 TXNL1 U2AF1 U2AF2 UBA2 UBC UBE2I UBE2N UBE2Z UBE3C UBE4B UBN2 UBP1 UBQLN1 UBR4 UBTF UCHL5 UFD1 UHRF1 UMPS UNC45A UPF1 URB1 USP2 USP21 USP48 UTP18 UTP20 UTP6 VCP VEZF1 VPS25 VPS72 VRK1 WAPL WDR12 WDR18 WDR3 WDR33 WDR43 WDR5 WDR82 WIZ WTAP WWP2 XAB2 XPO1 XPO4 XPO5 XPO7 XPOT XRCC1 XRCC5 XRCC6 XRN2 YAP1 YBX1 YBX2 YEATS4 YLPM1 YWHAB YWHAZ YY1 ZBTB10 ZBTB11 ZBTB16 ZBTB2 ZBTB33 ZBTB34 ZBTB43 ZC3HAV1 ZCCHC8 ZFHX3 ZFP42 ZFP91 ZFPM1 ZFR ZIC2 ZIC3 ZMYM2 ZNF219 ZSCAN10 ZW10
